Source: Rummagene, which extracts columns of genes from supplementary tables. Genes are given as human symbols even where the study used another organism, and not in the table's order.

Genes (17): CD34 CDH5 CITED4 CTSG EGR1 FLII HHEX KLHL6 LHX8 LMO2 MRC1 PITX1 RUNX1 SLC15A1 SLC32A1 SOX18 SOX7
Column: cells-07-00009.nxml--Gene_Symbol
Caption: have a function in hematopoiesis or vasculogenesis, as well as some previously uncharacterized genes (**Table 1**)  List of selected genes upregulated in yolk sac hemangioblasts. Genes without a known function in hematopoiesis or vasculogenesis are highlighted in gray aSLC15A1C1HXorf36 (DIA1R)SLC32A1SOX7LMO2CTSGTAL1 (SCL)RUNX1EGR1MRC1KLHL6SPI1 (PU.1)RhoGap6LHX8FLT1 (VEGFR1)SOX18CDH5CD34FLT4 (VEGFR3)CITED4PITX1Fli1HHEX

Paper: PMC5850097
